Source: Rummagene, which extracts columns of genes from supplementary tables. Genes are given as human symbols even where the study used another organism, and not in the table's order.

Genes (8): B2M CYC1 EIF4A2 GAPDH GFAP LDHA SDHA YWHAZ
Column: fnmol-09-00072.nxml--Gene
Caption: adding buffer and a CodeSet of target-specific reporter and capture probes (listed in Table **3**)  Probe listENO 2SYP1SYP2NFLHSynphilinGFAPB2MSDHALDHACYC1EIF4A2GAPDHYWHAZ

Genes (7): B2M CYC1 EIF4A2 GAPDH GFAP LDHA SDHA
Column: Table1.DOCX-0-Gene_Name
Caption: been used to evaluate the neuronal enrichment. The expression of seven housekeeping genes (B2M, CYC**1**)  Click here for additional data file

Paper: PMC4988976
